Gene lists read by software from the paper's tables and supplementary files (Rummagene). Names were converted to human gene symbols, whatever the organism studied; row order is not kept.

Genes (9): ACYP1, FAR2, HS1BP3, MLH3, NEK9, PDE10A, RNASE13, TMED10, ZC2HC1C
Column: v1.xml-Table_A-Nearest_Gene

Genes (10): BIRC3, FAR2, FECH, GDPD1, GTF3C5, MLH3, RNASE13, STXBP5L, TLE2, TPPP2
Column: v1.xml-Table_2-Gene

Paper: PMC3944472
